Paper: PMC9607113
Gene lists read by software from the paper's tables and supplementary files (Rummagene). Names were converted to human gene symbols, whatever the organism studied; row order is not kept.

Column: medicina-58-01480.nxml--Gene_Symbol
Caption: to their degree value. The functional roles of identified hub genes were shown in **Table 2**  Functional roles of 10 hub genesCXCL8MMP9IL17ASPP1KNG1CXCL1CXCL10CRPCSF2CCL20
Genes (10): KNG1 CXCL8 CSF2 CRP CXCL1 CXCL10 IL17A MMP9 SPP1 CCL20
